Gene lists read by software from the paper's tables and supplementary files (Rummagene). Names were converted to human gene symbols, whatever the organism studied; row order is not kept.

Genes (86): AKT1, AKT2, APAF1, APC, AR, ARAF, AXIN1, AXIN2, BAX, BCL2L1, BRAF, CCND1, CCNE1, CDK4, CDK6, CDKN1A, CDKN1B, CDKN2A, CDKN2B, CTNNB1, DCC, E2F1, E2F2, E2F3, EGFR, ELK1, ERBB2, FGF10, FGF3, FGF4, FGF6, FGFR1, FGFR2, FGFR3, FGFR4, FLT3, GLI1, GLI2, GLI3, GSTT1, HIF1A, HRAS, IFNG, IGF1, IGF1R, IGF2, IL7R, JAK1, JAK2, KIF7, KIT, KRAS, MDM2, MET, MYC, NOTCH1, NOTCH2, NOTCH3, NOTCH4, NRAS, PDGFA, PDGFRA, PDGFRB, PIK3CA, PRKCA, PTCH1, PTCH2, PTEN, RAF1, RALGDS, RASSF5, RB1, SKP2, SMAD2, SMAD4, SMO, STAT1, STAT3, STAT5A, TCF7L2, TGFBR2, TP53, WNT2, WNT3, WNT5A, WNT7A
Column: LSA-2023-02268_TableS9.xlsx-pan-cancer-Driver_gene

Genes (11): BRAF, CCND1, CDK4, ERBB2, FGFR1, KRAS, MYC, NOTCH1, PIK3CA, PTEN, TP53
Column: LSA-2023-02268_TableS9.xlsx-breast-Driver_gene

Genes (62): ACE, AGER, AR, ATP1A1, ATR, BACE1, CACNA1C, CASP3, CETP, CHEK1, CHRM4, CHRNA7, CTSB, CTSK, CXCR2, DHFR, DHODH, DPP4, EDNRA, EGFR, EIF2S1, FAAH, GPER1, GRM4, HDAC1, HIF1A, HRH3, HRH4, IL17A, JAK2, KCNH2, KCNQ1, KDR, KIF11, LDLR, MAP2K1, MDM2, MET, METAP2, MME, MTOR, OPRL1, PARP2, PDE4A, PIK3CA, PSEN1, PTPMT1, RARB, SCN10A, SELP, SIGMAR1, SLC12A1, SRC, TGFBR1, TNFSF10, TOP1, TOP2A, TSPO, TUBB, TYMS, UTS2R, VDR
Column: LSA-2023-02268_TableS9.xlsx-breast-Drug_target

Genes (11): BRAF, CDK6, CDKN2A, E2F1, EGFR, NRAS, PDGFRA, PIK3CA, PTEN, RB1, TP53
Column: LSA-2023-02268_TableS9.xlsx-central_nervous_system-Driver_gene

Genes (35): ABCG2, ADRB2, AR, ATP1A1, BRAF, BTK, CACNA1C, CENPE, CETP, CHRM1, CYSLTR1, DHODH, EIF2S1, EP300, HRH1, HTR3A, ICAM1, IMPDH1, MAP2K5, MDM2, MGMT, MTOR, NR3C1, NUDT1, P2RY12, PARP1, PDPK1, PGR, PTPN1, SLC6A3, SYK, TNF, TOP2A, TYMS, VDAC2
Column: LSA-2023-02268_TableS9.xlsx-central_nervous_system-Drug_target

Genes (7): BAX, BRAF, DDB2, EGFR, KRAS, PIK3CA, TP53
Column: LSA-2023-02268_TableS9.xlsx-colorectal-Driver_gene

Genes (9): BAX, CCNE1, CDH1, CDH17, CTNNB1, E2F1, KRAS, MYC, PIK3CA
Column: LSA-2023-02268_TableS9.xlsx-gastric-Driver_gene

Genes (12): ADRA2A, APP, CA2, CFTR, CHRM1, CLCA1, COMT, MALT1, MME, PDE5A, SIGMAR1, STAT3
Column: LSA-2023-02268_TableS9.xlsx-kidney-Drug_target

Genes (15): AHR, ALOX5, CYP26A1, EIF2S1, FBP1, FOXM1, HIF1A, LDLR, MAP2K1, MDM2, OPRL1, PDPK1, PPARD, SCN10A, TGFBR1
Column: LSA-2023-02268_TableS9.xlsx-liver-Drug_target

Genes (24): AKT1, AKT2, BAX, CCND1, CCNE1, CDK4, CDK6, CDKN1B, CDKN2A, CDKN2B, CKS1B, DDB2, E2F1, E2F3, EGFR, ERBB2, KRAS, MET, MYC, NRAS, PIK3CA, RB1, SKP2, TP53
Column: LSA-2023-02268_TableS9.xlsx-lung-Driver_gene

Genes (7): CDK6, CDKN2A, E2F1, PTCH1, PTEN, SMO, TP53
Column: LSA-2023-02268_TableS9.xlsx-skin-Driver_gene

Genes (8): CCND1, CDKN1A, CDKN2A, E2F3, FGFR3, NRAS, RB1, TP53
Column: LSA-2023-02268_TableS9.xlsx-urinary_tract-Driver_gene

Genes (8): APC, BAX, CDKN1A, CTNNB1, KRAS, MYC, PTEN, TP53
Column: LSA-2023-02268_TableS9.xlsx-uterus-Driver_gene

Genes (8): BCR, BRAF, EGFR, FGFR3, FLT3, IDH2, KIT, PIK3CA
Column: LSA-2023-02268_TableS8.xlsx-TableS8-FDA-recommended_genetic_alt

Genes (30): APAF1, APC, AXIN1, BAX, BRAF, CCND1, CDKN2A, CTNNB1, E2F3, EGFR, ERBB2, FGF3, FGF4, FGFR1, FLT3, KRAS, MYC, NOTCH1, NOTCH3, NRAS, PIK3CA, PTCH1, PTCH2, PTEN, RB1, SKP2, SMAD4, STAT3, TCF7L2, TP53
Column: LSA-2023-02268_TableS4.xlsx-pan-cancer-Driver_gene

Genes (126): ACVR1B, ADK, ALAD, ANKHD1, AP5B1, APH1A, ARSK, ASTL, ATG101, ATRN, BRAF, CARTPT, CCDC25, CCNE2, CCNF, CD248, CHIC2, CHRDL2, COQ9, CRH, CRHBP, CST6, CTNNA1, DHX29, DNAI4, DOCK5, DPH7, DUS2, EIF2AK4, EPN2, EZH2, FAM222A, FKBP2, FXYD1, G3BP1, GALNT5, GCNT3, GNA13, GNAT1, GPD1, GPS2, GPSM2, GRM2, H1-1, HIC2, HIP1, ID1, IP6K2, IRS1, ITGA3, JHY, KCTD5, KDM2B, KLF10, KLHL34, KRT75, KRT9, KRTAP5-7, LRIT1, LRRN4CL, MAP3K2, MITF, MNT, MOS, MPL, MTX2, MYL6B, NHLRC1, NTF4, NUFIP2, PELI3, PGM2L1, PIK3R3, PMEL, PPP5C, PSTPIP1, RAB3GAP1, RASSF8, RBBP7, RDH8, RIC8A, RIPOR3, RREB1, SAT2, SEMA3G, SENP7, SENP8, SFTA2, SIPA1, SLC43A3, SPOPL, SSH3, ST3GAL6, STARD8, SUCO, TBC1D31, TCF7L2, TCIRG1, TCN1, THNSL2, TIGD5, TM4SF18, TMEM130, TMEM98, TMOD3, TNFRSF13B, TNNC1, TP53BP1, TP63, TSC2, TSSK2, TTC33, TUT7, UBE2W, UFSP1, USP14, VAC14, VAV2, WASL, YLPM1, ZBTB40, ZBTB7B, ZC3H4, ZGPAT, ZNF43, ZNF627
Column: LSA-2023-02268_TableS4.xlsx-pan-cancer-SL_partner

Genes (46): ABCC10, ALKBH4, ATXN1L, AUP1, BMAL2, CCDC30, CD101, CIMAP2, CYP3A43, DBNDD1, DDX17, DDX43, DYNLT1, EPS8L3, FERMT3, FLOT1, FRS3, GRXCR2, GTPBP2, H1-5, HDAC1, HIKESHI, HNRNPH3, HOXC13, IQCC, KCND3, LCAT, MICU1, MNT, NCOA6, NRDC, PHAF1, PIEZO1, PIGL, PIK3CG, PRRT2, RAB18, RNF14, SCAF11, SELENOT, SLC16A4, TOMM6, TP53BP1, UBL4B, VPS37C, WASHC4
Column: LSA-2023-02268_TableS4.xlsx-blood-SL_partner

Genes (6): CCND1, ERBB2, KRAS, MYC, PIK3CA, TP53
Column: LSA-2023-02268_TableS4.xlsx-breast-Driver_gene

Genes (51): AKT1, ALAS1, ANKMY2, ANKRA2, AP4S1, APOC2, APOOL, BLTP3A, CABIN1, CCNF, CD101, CHP1, DPH2, FBXO43, FBXW7, FGD5, FLCN, GPR137C, H3C10, HDHD5, HELZ, HORMAD2, ITGB1, JUND, KCTD5, KEAP1, LIN37, MRGPRX1, NME5, NUMB, PAPOLA, PAXIP1, PKHD1, POLR3G, PTGER3, RALA, RGS13, SEPHS1, SPDEF, SUPT20H, TADA1, TADA2B, TFAP2A, TM6SF2, TRAF4, TRIM28, TRIP12, TSC2, TTL, UBE4B, ZNF382
Column: LSA-2023-02268_TableS4.xlsx-breast-SL_partner

Genes (6): ADGRB2, AGL, DCDC2B, GPR75, STK11, TMEM11
Column: LSA-2023-02268_TableS4.xlsx-central_nervous_system-SL_partner

Genes (11): APC, AXIN1, AXIN2, BAX, BRAF, CTNNB1, KRAS, MYC, PIK3CA, TCF7L2, TP53
Column: LSA-2023-02268_TableS4.xlsx-colorectal-Driver_gene

Genes (211): ABCA4, ACADS, AHCYL1, ALG10, ANG, ANKHD1, AP3M1, AP3M2, API5, APOOL, ARF3, ARHGEF28, ARL5C, ATP10A, ATP6V0A2, ATP6V0E1, ATXN2L, AXDND1, B3GAT3, BCL9, BLM, BLTP3A, BMAL2, BRAP, BRD2, BSCL2, C19orf25, CAB39, CAPN1, CCDC142, CCDC22, CCDC28B, CCDC74B, CCDC93, CCNE1, CDCA3, CDK2AP2, CEP135, CEP152, CGGBP1, CIMAP2, CMTR2, COMMD8, CPNE5, CRACD, CROCC, CSNK2A1, CYP3A43, DALRD3, DCP2, DHRS1, DHRS13, DIABLO, DMAC1, DMAC2, DMRTB1, DOK1, DOLPP1, DPM1, DRC8, DSCC1, DUSP22, EBPL, EGR1, EGR2, EIF2AK4, EIF4EBP1, ELAVL1, FAM162A, FAS, FBLN7, FBXO11, FBXO41, FBXO42, FOXRED1, FRS3, FZR1, GADD45GIP1, GAN, GJD3, GLIS2, GNB2, GPATCH4, GPT2, GPX4, GTF3C6, HDAC1, HNRNPA2B1, HOXB8, ID1, IDH3A, IER3, IKBKG, ITGB1, KDELR3, KDR, KEAP1, KIAA1328, KLLN, KRT25, KRTAP9-2, LAMTOR5, LGI1, LRP1B, MAFG, MAP3K2, MAPK1, MCPH1, MESD, MMGT1, MNT, MPHOSPH8, MRM1, MSL2, MTERF4, MTFP1, MTX2, MYH3, MYL6, MYO3B, NARS2, NAXE, NDUFA12, NEMF, NFU1, NHERF4, NME1, NMS, NUFIP2, ORAI3, OTUB1, PAGR1, PAK2, PALB2, PAPPA, PAQR4, PCDHA12, PDF, PDP2, PDS5A, PET100, PGM3, PHF23, PLAC9, PPM1D, PPM1M, PSMF1, PTDSS1, PTRH2, RAB43, RAF1, RAPGEF6, RBFA, RCE1, RCN1, RIPOR3, RNASE3, RNASEH2C, RNF31, RPIA, RRAD, RSU1, RTN4IP1, SATB2, SCO2, SEPSECS, SERPIND1, SIGMAR1, SKIC3, SLC25A28, SLC25A51, SLC44A3, SLC4A1AP, SLC6A8, SOCS3, SPAG4, SPECC1L, SYNCRIP, TAF3, TAF4, TATDN3, TDG, TGIF1, TIPE3, TLK1, TMEM235, TMEM240, TMEM82, TNFRSF8, TRAPPC13, TRMT1, TTC14, TWF2, TYW2, UGDH, USP33, VEZT, WFDC9, WRN, YIPF2, YPEL4, ZCCHC10, ZDHHC19, ZFP36L1, ZFP36L2, ZFP57, ZFYVE16, ZNF174, ZNF648, ZNF689, ZNRD2
Column: LSA-2023-02268_TableS4.xlsx-colorectal-SL_partner

Genes (6): CCND1, CDH1, CTNNB1, KRAS, MYC, PIK3CA
Column: LSA-2023-02268_TableS4.xlsx-gastric-Driver_gene

Genes (79): AP3S1, APC, ATP5MJ, ATP6V0E1, BLM, C11orf86, CAB39, CCP110, CDH5, CENPO, CMTR2, CNOT11, COP1, DCAF15, DCAKD, DCPS, DEFB108B, DET1, DMAC2, DNAJC13, ECSIT, EHD1, ENHO, ESCO2, FBXW11, FERMT1, FUBP1, GPBP1L1, GZMA, HTRA2, LARP7, LCMT1, LEMD2, LIN28A, LYPD4, LYRM7, MDC1, MED15, MED19, MED23, MIIP, MRPL52, MYL12A, MYSM1, NDUFV2, PAGR1, PAIP1, PCM1, PHF8, PLEKHJ1, PPCDC, PPM1D, PPP2R1A, PPP2R2A, PPP3CB, PSAT1, RBM5, RNASEH2C, RPL22L1, RWDD4, S100A11, SERF2, SERPIND1, SLC6A8, SMAD7, SSX1, STEEP1, SUPT20H, TADA2B, TAF11, TRA2A, TSC1, TSC2, TUBB4A, VCPIP1, WRN, YME1L1, ZNF181, ZWILCH
Column: LSA-2023-02268_TableS4.xlsx-gastric-SL_partner

Genes (88): ACSL4, ANKRD35, ANXA9, ARHGAP29, ARL8B, ARTN, ATP5MK, BTBD17, BTBD9, C1QTNF1, CACNA1G, CASC3, CCDC30, CHD8, CLDN19, CNTNAP3, DCAF15, DMRTA2, ECHDC2, EIF4E2, EML6, F3, FAM131C, FOXL2, FOXN1, FUBP1, GBP4, GIGYF2, GPR179, GTSE1, GYG1, HID1, HMGCLL1, HOXD10, HSD17B4, IFNLR1, IL12RB2, IL36B, KIF15, KIF1A, KLHL40, LARP1, LIN37, LRP4, MAST1, MED24, MIIP, MYO1A, NGLY1, NPAS3, NR0B2, PAPPA, PCDHA4, PIK3CD, PIK3R3, PLPPR5, PREPL, PRR15L, PSMD9, PSRC1, PTGR1, PTOV1, RAB42, RAD54L2, RAP1A, RCN1, RNASE13, RNASE3, RND1, RPRD2, SDHAF1, SETD1B, SLC33A1, SLX4, SMAD7, SMARCB1, SMUG1, ST6GAL2, STK40, STRADB, TBKBP1, TEKT4, TMEM50B, TMEM61, TNS2, TSHB, USH1G, VAC14
Column: LSA-2023-02268_TableS4.xlsx-kidney-SL_partner

Genes (68): AASDHPPT, ABCC6, ARID2, ATAD2, CAD, CARD10, CENPO, CENPP, CNIH2, COG7, CSDE1, DDX1, DHRSX, DNLZ, DOLPP1, ELAVL1, FRS2, FZR1, GANAB, GLMN, GNB2, GSTP1, HEATR3, HEMK2, KLB, KRTAP4-2, LEMD2, MAFG, MAPK1, MECR, METTL1, MIB1, MRE11, MRPL42, MTCH2, MTERF4, MYH9, NFE2L2, OS9, OXSM, PCMTD1, PDCL, PITPNM1, PMVK, PNKP, PTPN1, PTRH2, RABGEF1, RCE1, RHEBL1, RILP, SDF2, SLC25A26, SLC3A2, STIP1, TAPT1, TBC1D10B, TCEANC, TIPARP, TM9SF2, TMEM216, TRMT61A, TTC14, UBE2K, UFSP2, VRK1, WDR83, ZFP36L1
Column: LSA-2023-02268_TableS4.xlsx-liver-SL_partner

Genes (9): CCND1, CDK6, E2F3, KRAS, MYC, PIK3CA, RB1, SKP2, TP53
Column: LSA-2023-02268_TableS4.xlsx-lung-Driver_gene

Genes (44): ADGRG1, AIP, AMBRA1, APOF, ARL10, ASAP3, ATG4C, B4GALNT2, CAB39, CDK13, CHP1, DOT1L, EFR3A, FAHD2A, FOXA2, G6PD, GLS2, IL40, IRF2BP2, KEAP1, KHDC1L, KMT2E, KRT80, MAP3K12, MAPK1, MBIP, MBNL1, MITD1, NOSTRIN, NUDT8, PAXIP1, PBRM1, PLEKHG4, PNKD, PPCDC, PPP2R5C, PRKAR1A, RITA1, RSPH14, SCARB1, SLC9A3, SPRYD3, SUPT20H, TP53BP1
Column: LSA-2023-02268_TableS4.xlsx-lung-SL_partner

Genes (69): ABCD4, ASCC1, ATIC, B3GNT4, BOLA1, CAMKK2, CARD10, CATSPER1, CCL1, CD1D, CD27, CDK10, CEACAM8, CHKA, DCDC2B, DOCK5, DRAM2, DVL1, EED, EMC6, GAD1, GAL, GART, GLIS2, HAL, LCN2, LRRC15, MCRIP1, MIEF1, MPO, MRTFA, MSI1, NHERF4, NRXN2, NSMF, OS9, PAICS, PCGF6, PEX6, PFAS, PICK1, PRODH2, RAC2, RASL10A, RILPL2, SCRN2, SERHL2, SETD1B, SLC7A1, SMARCD1, SRC, SREBF1, SRPK1, STAM2, SUPT20H, TADA1, TAF7L, TDG, THRA, THRSP, TRIM47, TSSK2, TTBK1, TULP1, USF1, USP32, VTN, ZNF236, ZNF75A
Column: LSA-2023-02268_TableS4.xlsx-pancreas-SL_partner

Genes (6): BRAF, CCND1, E2F1, NRAS, PTCH1, TP53
Column: LSA-2023-02268_TableS4.xlsx-skin-Driver_gene

Genes (188): ADAMTS4, ADNP, AGBL3, AHR, AIP, AKIP1, ALKBH4, ANKMY2, APOOL, ARL6IP6, ARNT, ASH1L, ATIC, ATP1B3, ATRX, AZIN1, BDNF, BRPF1, CALCB, CBX5, CCDC121, CCDC47, CCND3, CCNT1, CCNT2, CDADC1, CDH2, CEBPB, CENPF, CEP295, CHCHD10, CNTRL, COP1, COQ10B, COX10, COX18, COX6A2, CREB3, CRTC2, CRTC3, CTDSPL2, CTNNB1, DALRD3, DDIT3, DET1, DUSP4, DYNLT3, EFNA4, EGLN1, ELAVL1, ELOA, EP300, EXO1, EXOG, FAF2, FAM50A, FANCC, FH, FOSL2, FOXRED1, FUS, GBP5, GNB2, GPATCH3, GTF2H5, GTPBP8, H1-5, HEATR3, HOXC5, HOXD11, HSD17B4, INO80E, IREB2, KHDC4, KRT14, LHX4, LIF, LIPT1, LRP4, LRP8, MAML1, MAP1LC3A, MARCKSL1, MED15, MITF, MKLN1, MPZL1, MSI2, MSN, MTCH2, MYSM1, NDUFA1, NDUFAF6, NDUFB11, NDUFC1, NEDD9, NIBAN1, NIPSNAP1, NIT2, NMS, NOXO1, NUDCD2, OBSL1, OSCP1, PDS5A, PDSS2, PEA15, PGP, PHC2, PHF12, PI4K2A, PLAC8, POLE3, POLE4, PPCDC, PPOX, PPP2R2A, PPTC7, PRKCE, PUM2, PUS1, PVRIG, QRICH1, RAB5IF, RAF1, RAPGEF2, RBM45, RFX8, RHBDL1, RPS6KA3, SAMHD1, SCAP, SDHA, SDHB, SELENOS, SETD5, SHARPIN, SHOC2, SLC19A3, SLC25A24, SLC4A1AP, SLC7A1, SLF2, SMAD4, SNX6, SP1, STK11, STK40, SURF4, SVIP, TADA1, TAF3, TALDO1, TCP11X2, TFPT, THUMPD2, TIGD5, TM9SF4, TMEM127, TMEM208, TMF1, TMOD4, TNS3, TNXB, TPM2, TRMT1L, TUT7, TXK, TXNL1, UBE2V2, UBE2W, UBFD1, UBQLN1, UBXN4, UCK1, VANGL2, VKORC1L1, VPS8, WDR54, XPR1, YAF2, ZBTB48, ZC3H7A, ZC3HAV1, ZFAND3, ZMYM2, ZNF425, ZNF98
Column: LSA-2023-02268_TableS4.xlsx-skin-SL_partner

Genes (6): CCND1, CDKN1A, E2F3, FGFR3, RB1, TP53
Column: LSA-2023-02268_TableS4.xlsx-urinary_tract-Driver_gene

Genes (113): ABHD15, ADAMTS7, ANKRD22, AQP10, AUP1, BCS1L, BOLA3, CACNA1G, CAPRIN1, CCDC51, CDC42BPG, CHRND, CIMAP2, CKAP2L, CNEP1R1, CNTNAP3B, COA7, COCH, COX10, COX4I1, CPAP, CPOX, DARS2, DERL2, DHODH, DIAPH3, DPPA5, DVL3, E2F1, EIF4EBP2, EXT1, FCHO2, FDX1, FOSL1, GABARAP, GLTP, GPATCH1, GPI, GSTM3, GSTM5, H3C7, HECTD1, HENMT1, HNRNPF, HOXA9, HOXB9, HPS1, HSPA6, HYDIN, INTS6, ITPK1, KCNC4, KLF7, KMT5B, LIAS, LRRC57, LRRC73, LTB4R2, MEN1, MRPL1, MRPL22, MYBPHL, MYRF, NCR2, NDUFA6, NDUFA8, NDUFB11, NDUFB6, NDUFB8, NDUFC1, NIPBL, NOA1, OGDH, OTUD5, PACS1, PAIP1, PCGF2, PFAS, PITRM1, PPM1J, PRMT7, PSRC1, RBM15, RC3H1, REC8, RFK, RFX5, RHOF, RMND5A, RNF169, RPRD2, SGPP1, SLC25A41, SOD2, SOS1, SOX10, SPDYC, SYNPO2L, TAFAZZIN, TDG, TM2D1, TM2D2, TMIGD1, TPH2, TRIM61, UBE2K, VPS4B, WDR73, ZBTB45, ZBTB7A, ZDHHC18, ZFX, ZPBP2
Column: LSA-2023-02268_TableS4.xlsx-urinary_tract-SL_partner

Genes (55): ANXA2R, ATAD2, BDH2, CABCOCO1, CBLC, CCL7, CIBAR2, CIROZ, CR1L, DAND5, DEF8, DNASE2, EBF1, FNDC10, GOLGA2, GRAMD2B, HMOX2, KCTD2, KEAP1, KIAA1328, LIPT1, LMNB1, LPA, LRCH4, LYRM7, LYRM9, MAF, MANSC1, NDUFS4, NUCKS1, OTUD4, PAQR3, PCIF1, PGBD2, PGLYRP1, PIGL, PKN3, RAB34, RHBDL1, RLIM, RSPH6A, SLC25A40, SMPD3, SNTA1, STX10, TADA2B, TAF5L, THUMPD2, TRAF4, TXNDC12, UBE2E3, UBE4B, WRAP53, WRN, ZNF425
Column: LSA-2023-02268_TableS4.xlsx-uterus-SL_partner

Genes (58): AKT1, APAF1, APC, AR, AXIN1, AXIN2, BRAF, CCND1, CCNE1, CDK4, CDK6, CDKN1A, CDKN1B, CDKN2A, CTNNB1, DCC, E2F1, E2F2, E2F3, EGFR, ERBB2, FGF10, FGF3, FGF4, FGF6, FGFR1, FGFR4, FLT3, GLI1, IFNG, JAK2, KIT, KRAS, MDM2, MET, MTOR, MYC, NOTCH1, NRAS, PDGFRA, PDGFRB, PIK3CA, PIM1, PRKCA, PTCH1, PTCH2, PTEN, RAF1, RB1, SKP2, SMAD4, SMO, STAT5A, TCF7L2, TP53, WNT2, WNT5A, WNT7A
Column: LSA-2023-02268_TableS5.xlsx-pan-cancer-Driver_gene

Genes (499): ABCD2, ACACA, ACADS, ACO1, ADAM17, ADAMTS10, ADCY6, ADGRL3, ADH4, ADNP, AHCY, ALOXE3, ANKH, ANKRD24, ANKRD42, APH1B, APOA2, ARF4, ARFGAP3, ARG1, ARHGAP11A, ARHGAP19, ARHGAP31, ARHGAP5, ARHGAP6, ARHGEF11, ARHGEF37, ARID1A, ARID2, ARL16, ARMC7, ASB13, ASB4, ATAD1, ATAD3C, ATG9B, BAG6, BARX2, BCAN, BCL10, BCL3, BHLHE40, BHLHE41, BHMT2, BIRC2, BIRC6, BMP2, BMP4, BMPER, BRD2, BTN1A1, C1QL1, C1QL3, C4BPB, CA9, CABP2, CABP4, CACNB4, CACNG4, CAPN2, CASK, CASR, CBFA2T2, CBR1, CCAR2, CCL4, CCNI, CCNJL, CCNQ, CCNY, CD22, CD244, CD48, CD86, CDK10, CDK4, CDX4, CES1, CFHR1, CFLAR, CHD1, CHD8, CHRNA6, CITED2, CKS1B, CLCN5, CLDN14, CLDN15, CLEC12A, CNST, COL2A1, COL6A6, COL8A1, COP1, CREB3L4, CREBL2, CSH1, CSNK1D, CTNNB1, CTSB, CUL9, CYP2A7, CYSLTR1, DBF4B, DCAF12L1, DCAF8, DDI1, DHX29, DKK4, DLK1, DLX5, DMGDH, DMRT2, DMRT3, DMTF1, DNAJC5, DNASE1, DND1, DNMT3L, DRD3, DUSP4, EDF1, ELAC2, ELAVL3, ELF1, ENG, ENO2, EPHB2, EPM2A, EPS15, ERBB2, ERBB3, ESYT2, EVC, EYA4, F2RL2, FBLN7, FBXW9, FCGBP, FCHO2, FCN1, FCN3, FEN1, FERMT1, FERMT2, FFAR4, FGR, FIGNL1, FKBP3, FLT4, FLVCR1, FN3KRP, FOXF2, FOXN1, FRY, FXYD3, FYCO1, GADD45A, GAPVD1, GCK, GEM, GLRB, GNA14, GNAS, GNG10, GPA33, GPR143, GPR146, GPR160, GPR26, GPR62, GRIA4, GRIN2A, GRM7, GSTP1, GTF2H3, GTF2I, GTPBP8, GZF1, H2AZ1, HAND1, HCRTR2, HECTD1, HECTD4, HERC2, HHLA2, HMG20A, HMOX1, HNRNPA0, HNRNPAB, HNRNPD, HOXA2, HOXC12, HOXD12, HSD17B11, HSD17B13, HSPA1A, HTR3A, ID4, IGF1R, IGFALS, IGSF8, IKBKG, IL18R1, IL1R1, IL1RAPL1, IL2RB, IL33R, IMPDH2, INPP5D, INTS12, IQGAP1, IRS4, ITGA11, ITGA4, ITGAV, ITGB8, ITSN2, IVD, JADE2, KANK1, KATNA1, KCNF1, KCNJ1, KCNK3, KCTD19, KDM5B, KIF13B, KIF21B, KIF2B, KIF3C, KIF5A, KIF7, KIR3DL2, KPNA2, KPNA5, KRAS, LAMA5, LCK, LIN7C, LMX1A, LOC102723996, LOC107987441, LPAR4, LPAR5, LRP2, LRP8, LRRC32, LRRN3, LY6D, MAG, MAPK1, MBD3L2B, MBOAT7, MBTD1, MCF2L2, MCHR1, MCM9, MCMBP, MDM4, MGAT1, MKNK1, MLLT6, MMP2, MMP20, MMP8, MPP2, MPZL1, MSH5, MTMR1, MUC13, MUTYH, MYH11, MYO15A, MYO7A, MYOM1, NACC2, NCKAP1, NCOR1, NDFIP2, NECTIN3, NEDD4L, NEK4, NEK7, NELL1, NEUROG2, NFKB1, NGFR, NKX2-2, NMNAT1, NMRK1, NOMO1, NOTCH3, NPY1R, NR1I3, NR2C1, NR3C1, NRG1, NRP2, NT5E, NTHL1, NTNG1, NUDT14, NUDT19, OASL, OAT, OBP2A, OGDHL, OLFML2B, OR10J1, OR11H4, OR14A16, OR2G3, OR2T2, OR4K14, OR5AU1, PABPC1L, PABPC1L2A, PAK4, PARD6A, PARP2, PAX5, PBRM1, PBX1, PDE4C, PDHA2, PEX10, PHACTR1, PHC1, PICALM, PIK3C2G, PLAA, PLEKHA4, PLXNB1, POLDIP2, POLH, POU3F4, PPEF2, PPM1G, PPME1, PPP3CC, PREB, PRICKLE1, PRKACB, PRKCB, PRKD1, PRKD3, PRLR, PRR5, PRRT2, PSEN2, PSMA8, PSTPIP1, PTGDR2, PTGFRN, PTN, PTPA, PTPMT1, PTPRA, PTPRG, RAB14, RAB15, RAB27B, RAB32, RAB41, RAB5A, RAB6D, RAC2, RAD50, RAD9B, RAP1A, RAPGEF3, RARRES1, RASA3, RASGEF1C, RASL11B, RBBP8NL, RBM44, RBMXL2, RBMY1B, RBMY1E, RDH16, RIF1, RMI1, RSU1, RTP1, S100A14, SAMD7, SAP30L, SCAF4, SCARF2, SDF2, SEMA4G, SERPINA1, SERPINB11, SERPINB3, SETX, SFRP1, SFTPA2, SH2D1A, SH2D1B, SH2D2A, SHKBP1, SHOC2, SKIC3, SLA2, SLC19A1, SLC2A2, SLC34A1, SLC35B3, SLC35E2B, SLC37A3, SLC39A2, SMAD2, SMAD4, SMAD5, SMPD1, SNAI1, SNAP25, SOCS4, SOD2, SP3, SPOP, SRF, SSH2, STAP1, STAR, STAT6, STK11IP, STK16, STK3, SULT1A1, SUMO1, SUV39H2, TAF4B, TAPBPL, TBC1D12, TBC1D19, TBC1D22A, TBC1D9B, TBL1Y, TBX20, TCEA1, TCF19, TCF7L2, TDP1, TEAD1, TEK, TESK2, TIAM2, TLK2, TLR4, TM9SF2, TMEM41A, TMEM44, TNFAIP3, TNFRSF13C, TPCN2, TPM4, TPSG1, TRA2A, TREX1, TRIB2, TRIM74, TTC34, TTC5, UBA7, UBE2E1, UBE2H, UHRF1, ULBP2, UPF3A, USP1, USP16, USP19, USP28, VANGL2, VAX1, VLDLR, VRK1, WDR20, WDR37, WDR38, WDR55, WT1, YAP1, ZBTB37, ZBTB49, ZBTB6, ZFP36L2, ZIC1, ZIC5, ZKSCAN3, ZMPSTE24, ZMYND11, ZMYND8, ZNF106, ZNF239, ZNF423
Column: LSA-2023-02268_TableS5.xlsx-pan-cancer-SL_partner

Genes (6): ATP1A1, CDK6, FLI1, FLT3, GINS2, PRMT5
Column: LSA-2023-02268_TableS5.xlsx-blood-SL_partner

Genes (8): CCND1, FGFR1, KRAS, MYC, NOTCH1, PIK3CA, PTEN, TP53
Column: LSA-2023-02268_TableS5.xlsx-breast-Driver_gene

Genes (99): ABCF1, ACKR4, ALDH18A1, ANKRD30B, ANKRD31, ARID3B, ARID5B, ASNS, ATP5MF, BCS1L, BDKRB1, BLM, CD8B, CDC42, CDK13, CDK4, CDKAL1, CDKN2B, CELF1, CFHR5, CHST4, CLDN14, COL4A3, COX6C, DIRAS2, DNAAF10, DNM1L, DRAM2, E2F4, ELL3, ESR1, FGFR4, FKBP8, FOXA1, FOXP2, FZR1, GABRR3, GINS4, GP2, HECW2, HMG20B, KCNT2, KIAA1549, LOC102724159, LRP1, LRRC7, MAPK11, MAPK12, MAPRE1, MED12, MED20, MED9, MRE11, MYOD1, NDUFA3, NDUFS7, NEK2, NKX2-8, NMUR1, OGDH, ONECUT3, OR2T33, OR4K13, PABPC3, PAIP1, PDE10A, PDHA1, PHC3, PHF7, PIGU, PLIN1, PPP3CA, PRDM1, PRKCH, PROX1, PTH2, RAB15, RAB27A, RAB35, RBBP7, RRAS, RXFP4, S100A1, SDHB, SERPINH1, SLC4A7, SMARCA4, SOD2, SPAG6, SREK1IP1, STRAP, STUM, TBX20, TFAM, TOP1, UBE2O, WNT7B, ZBTB45, ZNF217
Column: LSA-2023-02268_TableS5.xlsx-breast-SL_partner

Genes (5): E2F1, EGFR, NRAS, PIK3CA, PTEN
Column: LSA-2023-02268_TableS5.xlsx-central_nervous_system-Driver_gene

Genes (28): ARFGAP1, ARHGAP42, ARHGEF33, ATAD3B, BAZ1B, BIRC6, CCNB3, CDK2, COP1, CYP27B1, DAD1, DHX36, FCN1, FERMT2, GINS4, HDAC8, ITGB5, LGALS4, LIMS1, LRRC31, NNMT, NRBP1, PGR, RAB20, SOX30, TCF15, TEAD1, ZBTB4
Column: LSA-2023-02268_TableS5.xlsx-central_nervous_system-SL_partner

Genes (12): APC, AXIN1, AXIN2, BAX, BRAF, CTNNB1, EGFR, KRAS, MYC, PIK3CA, TCF7L2, TP53
Column: LSA-2023-02268_TableS5.xlsx-colorectal-Driver_gene

Genes (278): AAAS, ABCC5, ACKR4, ADCY2, AEBP2, AKAP1, ALB, ANKRD11, ANKRD17, APOA2, ARFGAP3, ARFRP1, ARL6, ASB4, ATF4, ATIC, ATP12A, ATP2B1, ATP5MF, BDKRB1, BDKRB2, BPTF, BRD8, BRSK2, C1QBP, C1QC, C1S, CA4, CABP5, CADM2, CAMK2A, CAND1, CCAR1, CCNJL, CDC20, CDC6, CDH11, CDH4, CFL1, CHD8, CHST1, CHST3, CHST4, CITED2, CLCN2, CLCN4, CNNM4, COL27A1, COP1, CORO7, CREG1, CRKL, CTNNBIP1, CTSB, CTTNBP2, CXCR6, CYB561, CYBC1, DBF4, DDX20, DGUOK, DLST, DNAJC10, EFNB2, EGR3, ELAVL1, ELAVL2, ERAL1, ERCC6L, F11R, FABP12, FANCM, FBXO11, FEM1C, FKBP8, FN1, FUBP1, GABRR3, GJC3, GJD3, GLCE, GLUL, GMNN, GNAS, GNG10, GP5, GPIHBP1, GPR132, GPR158, GPR83, GPX4, GRK2, GTF2H4, HBG2, HES5, HES7, HIPK1, HIPK3, HIRA, HNRNPA1, HNRNPCL1, HOXA5, HOXD9, HRH3, HSD17B13, HTD2, HUS1, ID3, ID4, IL1R1, IMPACT, IRAK3, ISG20, JADE3, JMJD6, JMJD8, KCNH8, KCNJ10, KCNK1, KDM1A, KEAP1, KIF3C, KIF5A, KLHL2, KLHL8, KMT2A, LANCL2, LBR, LCN1, LGALS16, LLGL2, LRFN2, LRP8, LRPPRC, LRRC2, LRRC4B, LRRC8A, MAP2K1, MAP3K2, MAP3K3, MAPK11, MAPK12, MAPKAP1, MASP2, MAX, MCHR1, MCM8, MCM9, MCPH1, MED1, MED19, MED20, MED26, MLKL, MPP4, MPZL2, MRPL23, MTHFD1, MUC12, MYEF2, MYH6, MYH7, NAA50, NBN, NCKAP1, NCKIPSD, NDUFA3, NDUFB5, NFRKB, NGB, NKX6-3, NME2, NMNAT2, NMU, NNMT, NPDC1, NPY2R, NRAP, NRF1, NSMCE1, NSMCE3, OGDHL, OPA1, OPRM1, PAAF1, PAK1, PARD6A, PDAP1, PDE1C, PDHB, PEX6, PGAM1, PHF8, PHLDA2, PIK3R4, PKD1L2, PKM, PLAG1, PLK4, POLE3, POLG, POU3F4, PPAT, PPIL4, PPP1R12A, PRMT8, PSCA, PTH2, PTPN21, PTTG2, RAB11A, RAB6A, RAC1, RAD51C, RAPSN, RASL10A, RBBP5, RBM14, RBM18, RPL22L1, RPP14, RSPO2, RXFP2, S100A1, SAR1B, SBK1, SCD, SDHC, SERPINA1, SERPINA9, SERPINB3, SERPINB5, SETD1A, SETX, SFR1, SIGLEC15, SIM1, SLC35B2, SMARCA4, SMARCB1, SMARCE1, SOCS2, SOCS6, SPAG16, SPOP, SRC, SRCAP, STARD7, STK17A, SUSD6, TAAR6, TBC1D1, TBC1D28, TBC1D30, TBC1D3L, TCF7L1, TDG, TEAD2, TECPR1, TEK, TERF2IP, TLN1, TLR4, TLR9, TRIL, TSSK6, UBE2H, USP3, USP9X, VPS4A, VSX1, WDR18, WDR48, WNT3, WRN, YAP1, YME1L1, ZIC5
Column: LSA-2023-02268_TableS5.xlsx-colorectal-SL_partner

Genes (11): CDC14B, CEBPG, EEF1G, MAGEE2, MTOR, MUCL1, PPP1R10, PPP2CA, RPAP3, SAP130, SEMA7A
Column: LSA-2023-02268_TableS5.xlsx-gastric-SL_partner

Genes (29): ADAR, ATP10D, CLASP1, CLDN15, DBF4, DHRS9, DYRK4, ERCC4, FNTA, HDAC11, HNRNPCL1, HS3ST4, HSD17B4, KLK2, L3MBTL1, MELK, NCOA2, NCOA3, OR10G3, PASK, PRDM6, RDH14, SCML2, SIRT3, SOST, SPTLC2, TMEM52, TOPORS, WDR89
Column: LSA-2023-02268_TableS5.xlsx-kidney-SL_partner

Genes (24): CDC42, CRKL, FABP5, FERMT2, FNDC3B, HOXA5, ITGAV, LRRIQ4, MAT2A, NRBP1, PDE1C, PRDM6, PTPN11, RAPGEF1, SAMD4B, SMARCA5, SMURF2, SP3, TEAD1, TLN1, URI1, WDR11, WWTR1, ZNF649
Column: LSA-2023-02268_TableS5.xlsx-liver-SL_partner

Genes (16): AKT2, CCND1, CCNE1, CDK4, CDK6, CDKN2A, CKS1B, EGFR, ERBB2, KRAS, MYC, NRAS, PIK3CA, RB1, SKP2, TP53
Column: LSA-2023-02268_TableS5.xlsx-lung-Driver_gene

Genes (147): ABCD1, ADCY1, AIG1, ALG10B, ANKH, AREL1, ARHGAP42, ARHGEF7, ASB13, BCL2L10, BCL9, BMPER, BMPR1B, BTN1A1, CACNB4, CACNG8, CASK, CASR, CBLN4, CBR1, CD74, CDK4, CEP43, CHRNA10, CHRNG, CIITA, CLDN14, COLEC11, COP1, CSNK1A1L, CXCL14, CXCR6, DDX31, DNAJC2, E2F3, ECI1, EGR2, EIF2AK3, EIF5AL1, ESR1, F11R, FABP12, FCN1, FEN1, FLT4, FN1, FOXA3, GCLC, GLYR1, GPR26, GPR42, GRAP2, GRK2, GRK4, GTPBP8, HES3, HSD17B13, HSD17B4, HSD17B8, IFT140, IL18R1, ISL2, ITGA1, ITK, ITSN2, KCNF1, KCNK9, KCNQ4, KCTD6, KDM5B, KIF21A, KIF5A, KIR3DL2, KLHL8, KMT2D, LARP7, LOC102723996, LRP6, MAGEA6, MAGEA9, MAP1LC3C, MAPK8IP1, MARK2, MED12, MED16, MED17, MED19, MTMR1, MTMR11, NBEAL1, NDRG1, NKX2-2, NR4A1, OR1D4, OR1D5, PARP15, PDHA2, PEX6, PIK3C2G, PIPOX, PKP2, POLK, POTEM, PRELP, PRKAR1B, PRKCB, PRKCH, PRKD3, PTPRE, RAB14, RAB32, RAPGEF3, RASA3, RASGEF1C, RDH14, RHOT2, RSPO2, SEMA6D, SERPINB3, SH2B1, SKP2, SLC39A2, SMAD2, SMARCA2, SOCS6, SOX8, SPAG1, SPAG16, SPAST, SPO11, SSX4, SSX4B, STRAP, SUCLG1, TBC1D12, TIAM2, TPSG1, TRADD, TSPAN5, TYMP, UBE2L3, UBE2M, UBE2N, UBTD2, VANGL2, WDR1, WDR73
Column: LSA-2023-02268_TableS5.xlsx-lung-SL_partner

Genes (5): CDKN2A, PTEN, SMO, TP53, WNT2
Column: LSA-2023-02268_TableS5.xlsx-skin-Driver_gene

Genes (32): ADRA2C, CAPNS1, CCNT1, CD55, COL25A1, CSNK2A2, CTHRC1, DCAF4L1, DLST, DUSP29, ESYT2, FABP4, GCLC, IL36RN, LRRC4B, MCM5, MDM2, MLF2, NUDT18, PRDM12, RAB2B, RAB38, RFX3, RPTOR, RRAS, RREB1, SDHAF2, SOX17, SSX5, TBC1D28, TMEM170B, TNFRSF12A
Column: LSA-2023-02268_TableS5.xlsx-skin-SL_partner

Genes (13): E2F3, HES7, IRF9, KDM2B, MCRS1, PI4KB, POLD1, PRIM1, SEMA6B, SMAD2, TCF15, TRAF7, ZBTB45
Column: LSA-2023-02268_TableS5.xlsx-urinary_tract-SL_partner

Genes (5): BAX, CTNNB1, KRAS, PTEN, TP53
Column: LSA-2023-02268_TableS5.xlsx-uterus-Driver_gene

Genes (46): ABCG2, AMD1, BAZ1B, CDC14B, CDC45, CDC6, CIT, DDX39A, DNM2, EHMT2, FAM8A1, FN1, GPR132, GRM5, HIPK1, HUWE1, KIF18A, LIG1, LOC102724159, LRRC15, LRRC31, MTOR, MYL12B, NDUFB5, OR2T35, PACSIN3, POLG, POMT1, PPP2CA, PRODH2, RAB28, RAB35, RALBP1, RPS6KB1, SAP130, SEH1L, SUDS3, TBC1D25, TDG, TOP1, U2AF1L4, UBE2D3, UNC45A, USP7, WRN, ZFYVE1
Column: LSA-2023-02268_TableS5.xlsx-uterus-SL_partner

Genes (149): ABL1, AKT1, AKT2, ALK, APAF1, APC, AR, ARAF, AXIN1, AXIN2, BAX, BBC3, BCL2, BCL2A1, BCL2L1, BCL2L11, BIRC5, BMP2, BMP4, BRAF, CAMK1D, CBL, CCND1, CCNE1, CDH1, CDH17, CDK2, CDK4, CDK6, CDKN1A, CDKN1B, CDKN2A, CDKN2B, CDX2, CEBPA, CKS1B, CRK, CRKL, CSF1R, CSF2, CTNNB1, CUL1, CUL2, DCC, DDB2, DUSP6, E2F1, E2F2, E2F3, EGFR, ELK1, ERBB2, ESR1, FGF10, FGF3, FGF4, FGF5, FGF6, FGF8, FGFR1, FGFR2, FGFR3, FGFR4, FLT3, FRAT1, FZD2, GADD45A, GADD45B, GADD45G, GLI1, GLI2, GLI3, GSK3B, GSTP1, GSTT1, HIF1A, HRAS, IFNG, IGF1, IGF1R, IGF2, IL7R, JAK1, JAK2, JUP, KIF7, KIT, KRAS, LEF1, MAX, MDM2, MECOM, MET, MTOR, MYC, NCOA3, NKX3-1, NOTCH1, NOTCH2, NOTCH3, NOTCH4, NRAS, NTRK1, PAX8, PDGFA, PDGFB, PDGFRA, PDGFRB, PER2, PIK3CA, PIM1, PIM2, PML, PPARG, PRKCA, PRKCB, PTCH1, PTCH2, PTEN, RAF1, RALGDS, RASSF1, RASSF5, RB1, RET, RUNX1, SKP2, SMAD2, SMAD4, SMO, SPI1, STAT1, STAT3, STAT5A, SUFU, TCF7L2, TGFB1, TGFBR2, TP53, VEGFA, VHL, WNT1, WNT10A, WNT10B, WNT2, WNT3, WNT5A, WNT7A, ZBTB16
Column: LSA-2023-02268_TableS3.xlsx-TableS3-Driver_gene

Paper: PMC10589366
